Gene lists read by software from the paper's tables and supplementary files (Rummagene). Names were converted to human gene symbols, whatever the organism studied; row order is not kept.

Genes (7): ACAA2 CA2 CKMT2 GGT6 GPX3 PAPSS2 XDH
Column: ijmsv18p0801.nxml--Gene
Caption: of the expression status of the prognostic genes and their corresponding coefficients (P<0.05, Table **1**)  Prediction model for survivalGGT6ACAA2CKMT2XDHCA2PAPSS2GPX3

Paper: PMC7797536
